Paper: PMC2883950 (part 1 of 2)
Gene lists read by software from the paper's tables and supplementary files (Rummagene). Names were converted to human gene symbols, whatever the organism studied; row order is not kept.

Column: E10-01-0018_TableS05.xls-Methylated_in_ASCad_only-Unnamed_1
Caption: [Supplemental Materials]
Genes (850): ABCB11, ABCC12, ABCC2, ABCD1, ABCF1, ABHD13, ABHD17B, ABHD8, ABLIM3, ABTB3, ACACB, ACER3, ACIN1, ACO2, ACP1, ACTL6A, ACY3, ACYP1, ACYP2, ADA2, ADAP2, ADCY1, ADGRA1, ADGRE3, ADK, ADORA1, AFDN, AHCY, AHDC1, AIRE, AK7, AK8, ALDH1A3, ALDH1B1, ALOX15B, ALPG, ALPI, AMIGO3, ANAPC16, ANGPT1, ANGPTL5, ANGPTL6, ANK1, ANKRD11, ANKRD13A, AOX1, APBA1, APBA2, APBA3, APOBEC3D, APOBEC4, APOC1, APOL3, AQP12A, ARHGAP33, ARHGDIG, ARHGEF1, ARMC9, ASAP1, ASAP3, ASB7, ASCC1, ATF6B, ATG2B, ATP10A, ATP6V0B, ATPAF1, ATRX, ATXN7, B3GALT4, B3GALT5, B3GNT4, BAG4, BARD1, BCAS2, BCKDHA, BCL2L11, BCOR, BCS1L, BICD2, BPIFB4, BRD10, BRF1, BSG, BTAF1, BTBD6, C1RL, C20orf141, C20orf144, C20orf173, C3, C6orf15, CABS1, CACNA2D1, CARHSP1, CARMIL3, CASP3, CASQ1, CATSPER2, CAVIN2, CBLL1, CBR1, CBX1, CBX2, CC2D1A, CCDC77, CCNB1, CD1D, CD274, CD79A, CD79B, CD93, CDK2, CDK5RAP2, CDKL3, CDKN3, CDYL, CEACAM8, CELF5, CFAP46, CFAP57, CHAC2, CHCHD5, CHDH, CHM, CHRAC1, CHRM4, CHRNA10, CHRNB1, CHST3, CIB3, CIB4, CIP2A, CIRBP, CIROZ, CITED4, CLDN5, CLEC2A, CLEC4D, CLIP3, CLK2, CLK3, CLSTN1, CLTB, CMTM7, CNDP1, CNFN, CNKSR3, CNOT6L, COA4, COA8, COG8, COL6A3, COL7A1, COL8A2, COL9A2, COPS3, COPS7B, COPZ2, CPA4, CPNE6, CPSF3, CRELD2, CSAG1, CSNK1D, CT45A1, CTAG1A, CTAG1B, CTCF, CTRB2, CTSD, CUL2, CUL7, CX3CR1, CYB561A3, CYB5R3, CYP21A2, CYP2A6, CYP4X1, CYTIP, DBN1, DCBLD2, DCP1B, DCPS, DCTD, DCTN1, DCTN4, DDA1, DDX25, DDX3X, DDX4, DDX51, DDX53, DEGS2, DENND2D, DENND6B, DEPTOR, DHRS1, DHX32, DHX58, DICER1, DMBT1, DNAAF6, DNAI1, DNAJB12, DNAJB13, DNAJC11, DNASE1, DND1, DNM3, DOCK3, DOCK5, DPCD, DPRX, DPY19L3, DRD4, DUS2, DUSP14, DUSP5, DYNC1LI1, DYRK1B, E2F1, EBNA1BP2, EBPL, ECHDC3, EEF1B2, EIF2B4, ELAC1, ELL3, ELOF1, ENO2, ENTPD8, EPHA2, ERGIC1, ERI1, ERMAP, EVPL, EXOSC6, FAM219A, FAM78A, FAM90A1, FAN1, FANCA, FANCL, FBXL22, FBXO40, FBXO8, FCN3, FECH, FEN1, FERMT3, FFAR1, FGD3, FGD5, FGF22, FHL1, FIS1, FKBP1A, FKBPL, FMC1, FTCD, FUT2, FXYD2, GABPA, GALNT6, GANAB, GARIN2, GAS2L1, GAS6, GATA1, GATAD1, GBE1, GBF1, GCNA, GIPR, GIT2, GJA4, GJB4, GLB1L, GLDC, GLOD4, GLP2R, GNLY, GNPDA2, GOLGA8G, GP2, GPC6, GPN3, GPR179, GPR32, GRM4, GSG1, GSS, GSTM2, H1-6, H2BC9, H4C7, HARS2, HASPIN, HAT1, HAVCR1, HCN3, HEMK2, HEXA, HEXIM1, HHIPL1, HIP1R, HKDC1, HLCS, HMGA1, HMGB4, HMOX1, HNRNPA3, HOMER3, HOXD10, HPGD, HSD17B6, HTR1D, HTRA4, IFNGR1, IFNGR2, IGDCC4, IGFBPL1, IGFLR1, IGSF3, IL10, IL13, IL17F, IL19, IL1RAPL2, IL21R, IL22RA1, IL2RG, IL32, IMMT, IMPA2, INKA1, INPP5F, INSIG1, INTS11, ISLR2, ITGB1BP2, JADE3, JAGN1, KAT7, KCMF1, KCNJ13, KCNJ16, KCNJ2, KCTD1, KHNYN, KIAA0513, KIF24, KIR2DL5A, KIR2DL5B, KIR2DS2, KIR2DS4, KIR3DL3, KLC4, KLHDC1, KLHL12, KLK15, KRT10, KRT15, KRT34, KRT36, KRT6B, KRT7, KRTAP10-5, KRTAP10-7, KRTAP10-9, KRTAP12-2, KRTAP17-1, KRTAP2-4, KRTAP4-5, KRTAP4-7, KRTAP5-9, L1TD1, LAIR1, LAIR2, LAMC2, LAP3, LAS1L, LDHAL6A, LDHC, LGALS7, LIG4, LILRA2, LILRB3, LIN37, LMBR1, LMBRD2, LPIN1, LRRC4, LRTM1, LSM14A, LSP1, LTBP1, LYRM2, LZTS1, MAGEA12, MAOA, MAP1B, MAPK8IP3, MAPKAPK5, MARCHF6, MB21D2, MBD3L2, MCM10, MCMBP, MDK, MEAK7, MECP2, MED13L, MED8, MEF2D, MERTK, MESP2, METTL3, METTL5, MFRP, MGAT5B, MIB2, MICOS13, MIER2, MMP28, MRAS, MRGPRX1, MRPL23, MRPL35, MRPL54, MTCL2, MTMR3, MTRES1, MX1, MXI1, MYH13, MYO15A, MYO9B, MYOCD, MYOG, N4BP2L2, NAA30, NAT8, NDUFA11, NDUFAF5, NECAP1, NEDD4, NEK3, NEK6, NELFCD, NENF, NFIX, NHSL3, NKTR, NLRC3, NLRP11, NLRP2, NLRP3, NME2, NMUR2, NNAT, NOL3, NOP14, NPC1L1, NPLOC4, NR2E3, NR4A3, NRAS, NRK, NSA2, NT5DC3, NUBP2, NUCKS1, NUDT10, NUDT12, NUP43, NUP93, NUSAP1, OAT, OGFR, OGG1, OLA1, OLFM1, OPN1MW, OR11A1, OR13H1, OR1E2, OR2A1, OR2B11, OR2T12, OR2T33, OR2V2, OR3A1, OR3A3, OR51B4, OR6B1, OR6B2, OR7C2, ORC5, OSBP2, OSBPL6, OSGEP, OSGIN1, OTOP1, OTUB2, OTUD6A, OTUD7A, OXNAD1, P4HA3, PAAF1, PAEP, PAFAH2, PAGE5, PAPLN, PARD6B, PARP3, PARP6, PARVB, PASD1, PBX4, PCDHGC4, PCGF1, PCM1, PCMT1, PCSK1N, PDE6D, PDIA2, PDIA6, PDPN, PDPR, PEMT, PFDN4, PGGT1B, PGK1, PHF5A, PHF7, PHF8, PHKA1, PIAS3, PIK3CB, PITX3, PKD2, PKLR, PKMYT1, PLA2G4E, PLAT, PLCG2, PLD3, PLEKHG4, PLEKHJ1, PLEKHM1, PLEKHN1, PLP2, PLPP4, PLSCR1, PMEL, PNMA1, POLE2, POLR2A, POLR3K, POLRMT, POMP, PON3, POU6F1, PP2D1, PPAN, PPM1B, PPP2R1B, PPP2R2D, PPP4R2, PQBP1, PRAM1, PRDM11, PRDX1, PRELID3A, PRH1, PRKCG, PRKCZ, PRM1, PRMT6, PROKR2, PSD4, PSMA4, PSMA7, PSMA8, PSMB5, PSMB6, PSMF1, PSORS1C1, PTPRA, PUDP, PUS3, PVR, PXMP2, RAB17, RAB2B, RAD23B, RALGDS, RALGPS2, RAMAC, RANBP1, RAPGEF3, RASL10A, RASL10B, RASL11B, RBM17, REV1, REXO1, RFFL, RFK, RFXANK, RGS11, RHBDF2, RIPOR3, RLIG1, RNASE13, RNF40, RPA1, RPH3AL, RPL31, RPS19BP1, RRP9, RSPH1, RSPRY1, RSRP1, RTP1, S1PR3, SACK1C, SAPCD1, SCAMP1, SCFD2, SCO2, SDE2, SDF2L1, SDHB, SDS, SEC16B, SEC31B, SEC61A1, SEC61G, SEMA4F, SEMA4G, SERPINB10, SF3A2, SGCA, SH3BP4, SHARPIN, SHROOM2, SIAH2, SIPA1L2, SLC10A3, SLC12A3, SLC25A34, SLC25A52, SLC2A2, SLC33A2, SLC37A1, SLC39A5, SLC49A3, SLC6A18, SLC6A8, SLC6A9, SLC7A11, SLC7A2, SLC8A3, SLCO3A1, SLX4, SLX9, SMG1, SMIM19, SNAI2, SNX19, SNX24, SNX6, SP110, SP140, SP2, SPAG11B, SPAG17, SPATC1, SPEF1, SPINK4, SPPL2C, SPSB3, SRD5A2, SREK1, SRPX, SRRT, SRSF6, SSX1, SSX7, STBD1, STK11, STK32C, STMN4, STOM, STON1, STYXL1, SUB1, SURF2, SUV39H1, SWAP70, SYMPK, SYN1, SYNGR3, SYPL1, TAC3, TACR1, TACSTD2, TAFA5, TBC1D2B, TBC1D3, TBC1D31, TBC1D3B, TBC1D3C, TCIRG1, TDRD6, TDRD7, TECTA, TEX13B, TGIF2, THUMPD3, TIMM13, TIMM17B, TIMP3, TIPE3, TLNRD1, TLX2, TM2D3, TM4SF19, TM4SF4, TM6SF1, TMBIM4, TMEM108, TMEM119, TMEM138, TMEM171, TMEM254, TMEM86B, TMOD4, TMPRSS12, TMPRSS6, TMX1, TNFRSF17, TNFSF10, TNP1, TNRC6C, TOMM40, TOX2, TP53AIP1, TRA2A, TRAPPC2L, TRIM10, TRIM11, TRIM15, TRIM65, TRMU, TRPA1, TSPAN10, TSPAN6, TSPAN7, TTC13, TTL, TTLL10, TTPA, TUBB2A, TUSC3, TXNDC17, TXNL4A, TYK2, TYRO3, U2AF1L4, UBE2B, UBE2D2, UBE2E3, UBE2H, UBE2Q2, UBE2U, UBE2V1, UBL4A, UBL4B, UBQLN3, UBXN11, UCN2, UCP1, UNKL, UPK1B, USP19, USP21, UTP14A, UTRN, UVSSA, VBP1, VCF2, VMAC, VPS52, VPS53, VSTM2L, WARS1, WDR24, WDR25, WDR44, WDR45, WDR77, WDR97, WWC3, XIRP1, XPO5, XRCC2, XRCC3, YBX2, ZBTB12, ZBTB35, ZBTB43, ZBTB49, ZBTB5, ZC2HC1C, ZC3H11D, ZCCHC2, ZCCHC8, ZDHHC9, ZFAND4, ZFP36L1, ZNF136, ZNF146, ZNF30, ZNF382, ZNF407, ZNF410, ZNF428, ZNF429, ZNF446, ZNF468, ZNF484, ZNF485, ZNF501, ZNF550, ZNF585B, ZNF608, ZNF611, ZNF653, ZNF678, ZNF689, ZNF93, ZP1, ZRANB1, ZXDA, ZXDB, ZYG11B

Column: E10-01-0018_TableS05.xls-Methylated_in_MPCmd_only-Unnamed_1
Caption: [Supplemental Materials]
Genes (793): ABCA1, ACACA, ACAD10, ACKR1, ACOT1, ACOT9, ACOX3, ACRBP, ACSL5, ADAM12, ADRM1, ADTRP, AIM2, AKR7A2, AKT1S1, ALG8, ALOX5AP, AMOTL1, AMTN, ANAPC4, ANGEL1, ANGEL2, ANGPT2, ANGPTL2, ANK3, ANKFN1, ANKS1B, AOC2, APBB2, ARF5, ARHGAP10, ARHGAP19, ARHGAP35, ARHGEF5, ARHGEF7, ARHGEF9, ARL6, ARPC2, ARPC4, ARV1, ASIP, ASNS, ASRGL1, ATAT1, ATP2A2, ATP5MF, ATP5PO, ATP6V0A2, AURKC, AVIL, AXDND1, AZGP1, B3GNT2, B4GALT1, BACC1, BACH2, BCL10, BCL2L14, BDKRB2, BIN2, BLK, BLOC1S2, BLVRA, BMF, BMP1, BMX, BPIFC, BRMS1, BSPRY, BTNL2, C11orf42, C14orf119, C1orf56, C3orf38, C4BPA, C6orf118, C6orf163, C8orf76, CA5A, CABLES1, CABP7, CADM1, CAMP, CAPN11, CAPRIN1, CARD14, CARD6, CASP10, CATSPER1, CCDC171, CCDC174, CCR6, CCR9, CD14, CD1A, CD300A, CDS2, CDY1B, CDY2B, CEACAM3, CELA2B, CEMIP, CENATAC, CER1, CES2, CFLAR, CHKB, CHST10, CHST7, CHUK, CIMIP1, CLBA1, CLEC9A, CLPB, CLXN, CMTM6, CNOT6, CNTN4, COL5A1, COLGALT2, COLQ, COMMD10, CPLX3, CPQ, CPT1B, CSGALNACT2, CSNK1A1L, CSNK1G2, CST6, CSTL1, CTHRC1, CTU1, CUL1, CWF19L2, CYP17A1, CYP2A13, CYP2A7, CYP2E1, DAP, DAPK2, DAZ2, DAZ3, DAZ4, DCAF13, DCAF4L2, DCBLD1, DCTN6, DDI1, DDX17, DDX20, DDX3Y, DEFA1, DEFA3, DEFB103A, DEFB105A, DEFB106A, DEFB136, DGCR6, DHCR7, DHRS4, DHX30, DHX35, DLG1, DLL3, DMRT1, DMRT3, DNAJA2, DNAJC13, DNALI1, DNPEP, DPP6, DPPA5, DPYSL3, DRC9, DSTYK, DUSP10, DUSP21, DUSP22, DYNLL1, DYNLRB1, EAF1, ECH1, EID3, ELMO1, ELOA2, ELP5, EMC7, EME1, EMG1, ENTPD6, EPB41L2, EPB41L5, EPDR1, EPHA1, EPHX4, EPS15, EPS8L1, EPS8L3, EREG, ERLIN1, ERN2, ERP29, ERVFRD-1, ERVW-1, ESF1, EVL, FAM222B, FAM91A1, FAT2, FBXW10B, FBXW12, FBXW4, FEM1B, FERMT1, FEZ1, FFAR3, FGFBP1, FIGN, FMNL3, FNBP1L, FNDC3B, FOXE3, FOXJ3, FRG2, FSCN3, FURIN, FZR1, G6PC3, GABRR2, GADL1, GALNT15, GALNT7, GAN, GARNL3, GAS2L3, GAS7, GATB, GCC1, GCNT3, GCSH, GDAP2, GDF9, GDPD4, GFOD1, GGCT, GGT5, GJB1, GJE1, GLIS1, GLRX3, GLTP, GNA13, GNB5, GOLGA8B, GOLT1A, GORASP2, GPR150, GPR151, GPR45, GPR63, GPRC5D, GRHL2, GRIN2D, GRK1, GRK6, GRN, GSDMA, GSR, GTSF1L, GYG2, GZMK, H2AC1, H2BC1, HACD3, HBS1L, HCAR1, HCN1, HCST, HEMGN, HIBCH, HIGD2A, HIPK2, HK3, HMGB3, HNRNPA0, HNRNPAB, HOXC4, HSD17B8, HSPA6, HUNK, HYAL1, IFIT1B, IFT20, IGFL1, IGHMBP2, IKZF3, IKZF5, IL20RA, IL20RB, ILK, IMPDH2, INTS15, IRF9, ISG20, ISM2, ITGB4, ITGB5, JAKMIP3, JPT2, JTB, JUP, KALRN, KANSL1, KAT6B, KATNAL1, KCNE4, KCNG2, KCNH5, KCNK6, KCNQ4, KCTD5, KDELR1, KIAA1328, KIFC1, KIR3DL2, KLF6, KLHL23, KPNA5, KRT1, KRT13, KRT2, KRT27, KRT75, KRTAP15-1, KRTAP19-1, KRTAP21-1, KRTAP26-1, KRTAP4-4, KRTDAP, LANCL2, LCN9, LCT, LGI1, LGI3, LIN7A, LIPT1, LLGL2, LPIN3, LRPPRC, LRRC18, LRRC37B, LRRC51, LRRC75A, LRRTM2, LSM12, LSM3, LTBP2, LZTFL1, MAB21L1, MAB21L3, MAGEA11, MAL2, MANBAL, MANEAL, MAP2K4, MAP7, MAPDA, MAS1, MCMDC2, MCTP1, ME3, MECR, MED28, MED6, METTL6, MFAP1, MFAP3, MFAP5, MGAT5, MICU1, MLANA, MMAA, MMAB, MMP15, MMP26, MND1, MOCS2, MPZL1, MROH8, MRPL27, MRPL43, MRPL50, MRPL9, MRPS12, MRPS5, MRPS7, MTCL1, MTUS1, MUC1, MUC21, MYCL, MYH1, MYLIP, MYO18B, MYO9A, NAA38, NACA2, NADSYN1, NAGPA, NAIP, NAMPT, NAPEPLD, NAPSA, NBPF20, NBPF8, NCOA2, NCOA3, NCOR2, NCR3LG1, NDUFAF1, NDUFS8, NECTIN4, NFATC2, NFE2L3, NFKBID, NFKBIZ, NKAPL, NLRP13, NLRP5, NME5, NOB1, NOG, NOL8, NOMO3, NOS3, NOSTRIN, NPAS3, NPVF, NR1H4, NR2F2, NRROS, NRXN2, NTF3, NUDT9, NUMA1, NUP205, OAZ3, OGDHL, OPA1, OPN3, OR10A2, OR10G4, OR11L1, OR12D2, OR1G1, OR2D2, OR2K2, OR2M2, OR2M3, OR2M5, OR2T1, OR2T27, OR2T29, OR3A2, OR4F17, OR4F5, OR51F1, OR51Q1, OR51S1, OR52A5, OR52W1, OR6A2, OR6K2, OR6M1, OR7A17, OR7C1, OSCP1, OTC, OTOA, OTUD4, OTUD7B, OVOL1, P2RX5, P2RY14, PABPC4, PABPN1, PACC1, PAG1, PARG, PCDHB10, PCDHB3, PCDHB7, PCDHB8, PCDHB9, PCDHGA5, PCDHGB2, PCNA, PDCD11, PDCD4, PDE11A, PDE3B, PDE7B, PDSS1, PEX11A, PEX19, PFKM, PGAM4, PGBDF, PGLYRP1, PHC2, PHF1, PHF20, PHLPP2, PHTF1, PIDD1, PIGG, PIGH, PIP4K2A, PIP4P2, PIWIL2, PKP1, PLA2G2D, PLEKHG1, PLGLB2, PMP22, PNLDC1, PNLIPRP2, POLD3, POLR3C, POLR3D, PPCDC, PPOX, PPP3CB, PRAMEF4, PRAP1, PROP1, PRPF40B, PRPS1, PRPS1L1, PRR4, PRSS1, PRSS2, PRSS3, PRTFDC1, PSAP, PSMA1, PSMC5, PTGDR2, PTHLH, PTPN20, PTPN4, PTPRD, PTPRU, PYROXD2, QSOX1, QTMAN, RAB37, RABL3, RACGAP1, RAE1, RBM14, RBM33, RBSN, RDH10, RDH13, RDM1, REEP5, RFT1, RFWD3, RIOK1, RIPK1, RLN1, RNASE2, RNASE3, RNASE8, RNASEH2C, RNF186, RNF220, RNF26, RNF7, RORA, RPL15, RPL22, RPL23, RPL29, RPL32, RPL37, RPL7, RPL7A, RPL7L1, RPLP2, RPP30, RPS6KL1, RTP4, RXRB, S100A11, S100A7A, SAA2, SAAL1, SAMD9L, SCAI, SCML4, SCN4A, SCRG1, SCUBE1, SCYL3, SDHA, SEC22A, SELENOH, SENP2, SENP8, SERINC4, SERPINA9, SERPINB1, SERPINB5, SFRP4, SFTPA2, SFTPC, SHISA5, SIAH1, SLC13A4, SLC1A6, SLC25A25, SLC25A33, SLC35A1, SLC38A2, SLC4A1AP, SLC4A5, SLC5A3, SLC6A16, SLC6A2, SLC7A1, SLC7A5, SMIM11, SMIM8, SNAP23, SNIP1, SNRNP25, SNRNP70, SOX30, SPA17, SPATA46, SPG7, SPMIP3, SPMIP6, SPRYD3, SPTBN2, SRFBP1, SRGAP2, SSNA1, SSUH2, SSX2, STAC3, STARD4, STK4, STRN, STRN4, STYK1, SUMF2, SUPT20H, SYMPK, SYT7, SYTL2, SYVN1, SZT2, TAAR5, TAAR6, TAAR8, TACC1, TADA1, TAGLN3, TAL1, TAS2R5, TAS2R60, TBC1D14, TBC1D15, TBC1D5, TCEA3, TCF15, TEAD4, TES, TEX101, TGM4, TIAM2, TIGD2, TIGD3, TIGD7, TINAG, TLX3, TM4SF18, TMBIM6, TMCO4, TMCO6, TMED1, TMED6, TMEM121, TMEM205, TMEM208, TMEM64, TMEM81, TMOD1, TMTC4, TNFAIP8, TNFRSF13B, TNFSF8, TNIP3, TOMM34, TOP3A, TOR1AIP2, TPD52, TPD52L3, TPGS2, TPM1, TPO, TREML2, TRIM43, TRIM45, TRIP6, TRNT1, TRPV6, TSACC, TSHZ3, TSLP, TTC17, TTYH1, TXNDC11, UACA, UBB, UBE3A, UBXN8, UGT1A10, UQCR10, UQCRC2, UQCRQ, URB2, USP28, USP42, UTS2, VANGL1, VARS2, VCX3A, VEGFB, VHL, VIPAS39, VLDLR, VRK2, VSTM1, VTA1, WDFY3, WDR3, WDR33, WDR76, WIPF2, XCL2, XPO6, ZBTB21, ZC3H11A, ZFHX3, ZFP42, ZMAT2, ZMAT5, ZNF112, ZNF124, ZNF212, ZNF221, ZNF235, ZNF264, ZNF284, ZNF3, ZNF300, ZNF346, ZNF418, ZNF507, ZNF513, ZNF532, ZNF556, ZNF568, ZNF582, ZNF589, ZNF595, ZNF600, ZNF621, ZNF683, ZNF707, ZNF718, ZNF721, ZNF75A, ZNF875, ZP2, ZPBP2, ZSCAN10, ZSCAN16, ZSCAN29

Column: E10-01-0018_TableS05.xls-Methylated_in_ASCad_and_MPCmd-Unnamed_2
Caption: [Supplemental Materials]
Genes (194): ABCB8, ABITRAM, ADAP1, AKT3, ALDH9A1, ALG2, ALLC, ANKZF1, APOA5, APOL4, ARFGAP1, ARL17A, ASIC2, ASPSCR1, ATG16L1, ATG9B, ATP2B1, BANP, BATF, BICD1, BLVRB, BOK, CACNB4, CARD11, CCDC73, CCNP, CDA, CDC14B, CELA2A, CFAP100, CLDN20, COQ10B, CPOX, CSHL1, CSMD3, CT55, CTLA4, CTRB1, CUL5, CXXC5, DACT2, DERL1, DLX5, DYNLT1, EDNRB, EPB41L4B, ERI3, ESCO1, ETF1, EXOSC3, EXOSC7, FAM43A, FGD6, FGF1, FLOT2, GCK, GDF5, GH1, GH2, GJB3, GPATCH11, GPR15LG, GRIN3B, GRPEL1, GSDMB, GYPC, HGS, HNRNPF, HPR, HTR3E, IK, INO80B, IPCEF1, ITGB2, KATNAL2, KCNIP1, KLF17, KRT6A, KRT6C, KRTAP12-1, KRTAP5-6, L3MBTL2, LATS1, LHX5, LNPK, LPAR3, LRRC34, LRRC40, LRRC74A, MAGEA2, MAGEA2B, MAGEA9, MALSU1, MAP3K14, MAP3K8, MAP9, MGMT, MKS1, MLXIP, MOB4, MPHOSPH6, MPP7, MYLK, NAA16, NDUFA2, NMT1, NOC3L, NR1I2, OR1L6, OR52B6, P2RX4, PAQR8, PARL, PCK1, PCYT2, PDZD8, PEX7, PHACTR2, PHB2, PLG, PLXNA4, PPARG, PPIAL4A, PSMD5, PTPN23, RAB10, RAB19, RAB29, RGS13, RGS8, RHEBL1, RHOH, RNASE4, RNF115, RNF185, RNF213, RPRD1B, RPS4X, SCYL1, SDHD, SEC61B, SGO1, SLC22A13, SLC2A14, SLC5A2, SLFN13, SNRNP27, SOCS4, SPRN, SPTBN4, SRP9, SRXN1, SSX5, STARD7, STEAP1, SUPT16H, SYMPK, SYTL3, TCFL5, TERB2, THAP1, TIE1, TIMM8B, TM7SF2, TMEM101, TMEM45B, TNNI1, TNRC6B, TOR3A, TRAF5, TRAPPC10, TRIM60, TRIM61, TRMT10B, TRPM1, TTF1, TTI1, UGT1A4, UGT1A5, UGT1A6, VAV3, VPS4B, XCL1, ZAR1, ZBTB18, ZBTB3, ZMIZ1, ZNF268, ZNF320, ZNF547, ZNF644, ZNF669, ZNF670, ZPR1

Column: E10-01-0018_TableS02.xls-Methylated_genes_in_ASC-only-Unnamed_1
Caption: [Supplemental Materials]
Genes (429): AASS, ABHD2, ABHD3, ACKR5, ACTA2, ADAM12, ADAM23, ADGRG5, AK4, AKAP13, ALG8, ALPK3, ALS2, ANGEL2, ANGPT2, ANK2, ANKMY1, ANKRD44, ANXA5, ANXA8, APBB3, APOLD1, ARF5, ARHGAP19, ARHGEF7, ARID5A, ARK2C, ASS1, ASTE1, ATOH8, ATP11A, AXDND1, BIN2, BNIP3, C22orf31, C5orf15, CABIN1, CACYBP, CALHM1, CAPNS2, CAPRIN1, CAPZA3, CASP8, CATSPER1, CAV2, CCDC102A, CCDC125, CCN4, CCNI, CD6, CDCA5, CDIN1, CDS2, CDSN, CENATAC, CEP164, CFH, CHRNA1, CHST2, CIDEB, CIDEC, CLCN1, CLDND1, CLEC9A, CLTCL1, CLXN, CMKLR2, CNOT6, COLEC12, COMMD4, COX4I1, CRK, CSK, CSNK1A1L, CTTN, CXCL10, CXCL5, CYP27A1, CYP27B1, CYTL1, DCLRE1C, DDI2, DGKA, DHX35, DHX57, DHX9, DMRT1, DMRTB1, DNAI4, DNAJA2, DNAJB7, DNALI1, DNASE1L3, DOP1B, DPH7, DPPA5, DRC4, DST, ECH1, EFCAB12, EIF4A1, EN1, EPHX4, EPS8L3, EPSTI1, ERG, ERLIN1, EVA1B, EYA4, FAM110B, FANCC, FBLIM1, FBXL3, FBXO22, FBXO30, FBXW4, FCGR2B, FCGR2C, FLRT1, FMNL3, FMR1, FOXS1, FRAT1, G6PC3, GAB3, GALNT14, GATAD2A, GCC1, GEMIN6, GEMIN7, GFOD1, GFPT1, GGA2, GHRL, GKN1, GLIS3, GLT8D1, GLUL, GPHA2, GRHL2, GSDME, GUF1, H4C3, HACD3, HBS1L, HIGD2A, HIPK1, HIPK2, HMCES, HNRNPA0, HORMAD2, HOXA10, HOXA3, HOXD9, HP, HPX, HUNK, ICE2, IFNL3, IFT81, IGSF11, IL16, IL18BP, IMPACT, ING2, IWS1, JPH2, KANK4, KATNAL1, KCNAB2, KCNIP3, KCNJ15, KCNK6, KDM4B, KIAA0232, KIAA1217, KIF4A, KIFBP, KL, KLF13, KLHL42, KPTN, KRT39, KRTAP1-3, KRTAP4-11, LAMA1, LAYN, LBH, LCOR, LCT, LDB2, LGI1, LIN7A, LLGL2, LNX1, LRMDA, LRRTM2, LSM12, LURAP1, MAB21L1, MACROH2A2, MAD2L1, MAL2, MALT1, MANBAL, MAPK1IP1L, MAPK9, MBD5, MCAM, MED17, METRN, MFAP1, MICB, MICU1, MID1IP1, MIER1, MKKS, MKNK1, MLANA, MMAA, MMAB, MMADHC, MND1, MOCS2, MORN2, MORN5, MPL, MRPL15, MRPL20, MRPL9, MRPS24, MRPS5, MST1, MTHFD1L, MTNAP1, MYLK2, NAIF1, NAIP, NANP, NCAM2, NCF1, NDFIP1, NGRN, NOXRED1, NR1D2, NRXN2, NUB1, NUDT3, NXT1, OAZ3, OCIAD1, OMA1, OPN3, OR13C8, OR13J1, ORC3, OTUD7B, PAK6, PAMR1, PANK1, PARP8, PCDHGA5, PCDHGB2, PDCD1LG2, PDE11A, PDGFD, PDLIM4, PDSS1, PDZD11, PEX11A, PGBD4, PGCKA1, PHF20, PHTF1, PIKFYVE, PINX1, PIPOX, PKN2, PLCZ1, PLEKHO1, PMF1, POFUT3, POLR2C, POMGNT1, PPP3CB, PPP4R1, PRDM14, PRDM2, PRMT2, PSD3, PSEN1, PSMB8, PTK2, PTP4A2, PURG, PYM1, QRICH1, RAB1A, RAB23, RAB4A, RAD51B, RAD54B, RAD9B, RALBP1, RARS2, RB1, RBM14, RDM1, RECQL4, RENBP, REXO2, RGCC, RIOK3, RIPOR2, RLIM, RMP64, RNF123, RNF14, RNGTT, RPL13A, RPL35A, RPP30, RUNX1, RWDD2B, SAAL1, SELENOS, SERP2, SERPINB1, SERPIND1, SETD2, SFTPB, SHISA4, SHISA5, SIAE, SIRAL2, SLC1A2, SLC20A1, SLC25A25, SLC25A33, SLC35A1, SLC35B3, SLC38A2, SLC38A6, SLC39A2, SLC7A1, SLC7A4, SLX4IP, SNIP1, SNUPN, SOCS7, SPCS1, SPICE1, SPPL2A, SRC, SRD5A1, SRGAP1, SSX2IP, STARD4, STK33, STK38L, STRA6, STYK1, SUPT20H, SYMPK, SYNE3, TAC4, TAS2R46, TBC1D14, TBXT, TENT4B, TEX10, TEX55, THAP6, THUMPD2, TMBIM6, TMCO4, TMED8, TMEM14B, TMEM45A, TOB1, TOR1AIP1, TOR1AIP2, TPRKB, TRIM47, TRIM69, TSC1, TSNAX, TSNAXIP1, TSPYL5, TUBA8, TWF1, TWIST1, TXNDC11, TXNRD3, UBA1, UBAC2, UBE3A, UBXN4, ULK1, UPF2, USP16, USP50, VANGL1, VCF1, VPS29, WASHC3, WDR76, XG, XRCC4, ZBTB21, ZBTB48, ZC3H3, ZC3H8, ZFHX3, ZFYVE26, ZNF212, ZNF280D, ZNF296, ZNF335, ZNF33A, ZNF354A, ZNF358, ZNF44, ZNF511, ZNF592, ZNF606, ZNF652, ZNF701, ZNF707

Column: E10-01-0018_TableS02.xls-Methylated_genes_in_BMMSC-only-Unnamed_1
Caption: [Supplemental Materials]
Genes (278): AARS2, ABCC2, ACAD9, ACVR1, ACYP2, ADGRA3, ADRA1B, ADTRP, ALDH1A3, ANGPTL1, ANGPTL5, ANK1, ANKRD9, AP2M1, APCDD1, APOL3, ARHGAP20, ASAP2, ASB7, B3GALT5, BATF, BCL2L11, BIN3, CABLES1, CAD, CADM1, CAPG, CBX6, CCDC50, CCDC77, CCT3, CD274, CD300LB, CD302, CDC42BPB, CDKN3, CDY2A, CDY2B, CFAP100, CFAP57, CHAC2, CHCHD7, CHRM5, CIART, CLDN11, CLK2, CMSS1, CNKSR3, CNNM4, COQ10B, CREB5, CSNK2B, CTBS, CTCF, CXXC5, CYP4X1, DARS2, DAZ2, DAZ3, DAZ4, DCTN1, DCTN2, DCTN4, DDX3Y, DDX4, DENND2D, DIMT1, DLL3, DLL4, DLX5, DPCD, DSTYK, DYNLT1, EBNA1BP2, EDAR, EHD3, EIF4EBP3, ELOA2, EPB41L4B, ESF1, F2R, FAM135A, FERD3L, FERMT3, FGFR2, FOXC2, GASK1B, GEMIN5, GJB3, GOLT1A, GPATCH2, GSTA4, HCN3, HCST, HEPN1, HOXC6, HTRA4, IK, IL23A, INPP1, INSL4, IPCEF1, IRX1, ISG20L2, ITGB2, ITPR1, JUP, KCNA4, KCNJ16, KCNT2, KCTD12, KDM5B, KHDRBS1, KIAA0513, KIF5A, KLRC1, KRTAP19-1, LGR6, LIPE, LOC400499, LRRC40, LYN, LZTFL1, MASP1, MCCC2, MCTP1, MEOX2, MFAP3, MICA, MLH3, MLST8, MOB4, MPP7, MROH8, MRPL22, MSRB1, MSX1, MTMR7, MYF5, MYL7, NAA16, NCF4, NDRG2, NDUFA2, NFKBID, NIN, NR1I2, NRXN3, NSUN3, NUP205, NUP210L, NYX, OFD1, OR51B4, OR51M1, OS9, OSBPL6, OSR1, OTUB2, P4HA3, PADI2, PAN2, PARP6, PAXIP1, PCM1, PDILT, PDPR, PEMT, PGLYRP1, PHF7, PHLDB2, PHYHD1, PIGO, PIK3C2A, PLEKHG6, PLPP4, PNOC, POLR1F, PRKCQ, PRMT6, PSMC3IP, PSMD12, PSMD14, PTGDR, PVR, R3HCC1L, RAB10, RABL3, RALGPS2, RASGRP1, RBPMS, REXO1, RHD, RHOH, RLN1, RNASE4, RNASEH2C, RNF115, RNF185, RPL17, S100A14, SAP130, SARAF, SCAI, SCARB2, SEC16B, SEC61A1, SEC61G, SEC62, SEMA4B, SERPINA1, SERPINB10, SGK3, SHISA2, SLC22A2, SLC27A4, SLC5A6, SMIM19, SMPDL3A, SNX19, SPATA17, SPG7, SPN, SRCAP, SRFBP1, SRXN1, SRY, ST8SIA5, STK4, STMN1, STON1, SYMPK, SYTL3, TAC3, TBC1D5, TCEA3, TDRD7, TERB2, TES, TGFBRAP1, THAP12, TIE1, TMBIM4, TMEM116, TMEM120A, TNFRSF14, TNFRSF17, TNN, TNP1, TOMM34, TPPP2, TRAPPC10, TRAPPC2, TRPA1, TRPV2, TSGA10, TTC3, TUBB2A, TULP3, TUSC3, UBE2E3, UBXN11, UNC119, UQCRC2, USP12, WAPL, WDR77, WEE1, XPO6, ZAR1, ZBTB18, ZBTB43, ZCCHC17, ZCCHC8, ZFAND4, ZNF264, ZNF268, ZNF547
